Paper: PMC7867506
Source: Rummagene, which extracts columns of genes from supplementary tables. Genes are given as human symbols even where the study used another organism, and not in the table's order.

Column: 10549_2020_5955_MOESM3_ESM.docx-0-Proteins_Markers
Caption: Supplementary file3 (DOCX 23 kb)
Genes (6): CD8A FOXP3 CD44 CD68 TP53 EGFR

Column: 10549_2020_Article_5955.nxml--Gene_names
Caption: High ISG15 mRNA expression was positively correlated with the expression of EMT-related markers LLGL**2**  Correlation of high ISG15 mRNA expression with mRNA expression of EMT- and MMPs-related genesCorrelation valueEMT-related genesCDH1CDH2TGFB1TWIST2TWIST1ZEB2ZEB1SLUGSNAILNFKB1LLGL2GSK3BCRUMBSCTNNB1MMPs-related genesMMP9MMP11MMP13MMP14MMP15MMP20MMP21MMP25MMP28
Genes (22): TWIST2 SNAI1 TGFB1 TWIST1 MMP20 MMP9 SNAI2 GSK3B MMP28 CTNNB1 CDH1 MMP14 LLGL2 MMP25 NFKB1 MMP13 ZEB2 MMP11 MMP21 CDH2 ZEB1 MMP15
